Paper: PMC5415957 (part 1 of 2)
Source: Rummagene, which extracts columns of genes from supplementary tables. Genes are given as human symbols even where the study used another organism, and not in the table's order.

Column: mmc1.xlsx-Supplementary_Data_2-Gene_id
Caption: of 35 million reads per sample. After quality trimming, 211.6 million high-quality reads remained (**Data S1**)  Data S1. Sheets S1–S7
Genes (1862): LONP1, FLNA, MICB, NACAD, CCND1, SH3GL1, COL5A1, TXNRD1, C3orf70, RNASEH1, TVP23B, SLC44A1, ATL2, FUBP1, BRPF3, LRP2, RPS12, HELZ, DBF4, SLC4A2, DVL3, CHMP1B, NCF4, AAK1, REXO1, FAAP20, ALDH1A3, AMZ2, TMEM132D, EHMT1, UBN1, PNO1, CNIH3, MAGEC1, MYPN, HES4, LAMP1, H3-3A, SIRPA, BBOF1, SLC46A3, LUC7L2, GTF2I, SLFN12, GALNT14, CEP41, FAM8A1, FLT3, SYNPO, RAB23, DLX3, SNCA, PCBP3, SERPINB7, GRAMD1A, ITPR2, FZD3, LMTK3, MAP7D1, FBXO41, AKT1, ARHGEF9, PPP2R1B, CAPN15, SLC6A9, SLC27A4, AKNA, MRPS23, EHBP1L1, TSC22D2, KIF5C, RASSF8, FRYL, SLC16A2, TAB3, RUSC2, EFCAB14, SLC35E4, DKK1, CUL5, MAPK11, SLC66A2, CYP2C9, TGFB3, ABI2, NCAM1, STK25, ADAM15, RPS26, CYP3A4, CXCL8, C3, TP53INP2, ERO1A, ANKRD11, PLPP3, SET, YIPF2, UBC, TDG, WASF1, GARS1, TMEM87B, PHLDA3, WNT5B, MPST, HSPE1, GPAA1, TGFBRAP1, SDHD, SPAG9, GPR180, KAT2A, PLCXD1, KLHL8, TET3, SEC16A, POMGNT1, ANKRD46, PPARA, HCFC1, ME1, PLAGL2, GCNT2, ADAMTSL5, STRN3, KLF13, RAB3IL1, BBC3, SH3BP4, KIF1C, C8orf82, SYDE1, PRRT3, MOSMO, ZNF525, A4GALT, POLDIP3, PHF1, ABHD17C, ZNF205, NPTXR, SHLD2, SAMHD1, MAP2K3, ILF2, SIAH2, AKAP12, TGFBI, BOD1, RABL6, ALK, ZDHHC3, PLEKHA1, NECAP2, PWWP3A, TOP3A, CAPZA1, TRNP1, ROBO3, CACNA1A, NOL4L, STIM1, USP40, IFIH1, GNB1, KCNG1, FAM167A, CBX6, MYL9, LTAP1, MGAT5, GATA2, SLC4A8, SLC8A1, ZNF25, EPHA4, RNF41, CDH5, CDC42EP1, CORO2B, MKS1, PHF8, TBC1D13, FN1, FOXRED2, SRSF7, HSPH1, PLCG1, ATG14, ZNF229, KMT2D, RAB15, NUS1, SHISAL1, FOXP4, UBE2M, CDK7, FXYD5, EPHB4, XYLT2, ENSA, MBNL2, AXL, DENND5A, NDEL1, CCND3, UBA3, DDAH2, ATP5MC1, CSRNP2, TSPAN3, SHH, INTS1, CIAPIN1, ZSCAN29, NR1D1, APLP1, BCL7B, C19orf53, SLC4A7, KIF18A, FOXC2, TGM2, CDH3, SCX, ATXN7L3B, ARTN, JAG1, HIF1AN, VPS9D1, CNOT6, HDAC7, ARHGAP35, NES, PRPF19, ABCC2, CRISPLD2, RALGAPA2, NELFB, TMEM185A, NUDCD3, CACNG6, SEMA4C, KCTD12, PHF19, ARID3A, MAF1, TCF7L1, SLC35F2, NINL, GAS2L1, TPM4, FBLN2, ZNF629, SENP2, FAM32A, PNRC2, HCK, GPANK1, FBXW4, KIF3B, CAMK1D, HPSE, EVA1B, POP7, VGLL4, CDK5RAP3, VLDLR, RUBCN, MIER2, ITGA1, ZNF706, FHOD1, OCEL1, PIK3CD, STMN3, FMNL3, GPATCH8, FAM111A, KMT5C, NOLC1, TRIB3, RHBDF1, DLK2, SLC29A4, UBR1, DESI2, ACO2, TLK2, MYL12A, SH3RF3, TMEM147, HIP1R, CCNF, ABHD17A, DDR2, ISCA2, IER2, CLN5, NRP2, TOM1L2, GPKOW, ZDHHC18, TBKBP1, LMLN, MDM2, PDK2, CPTP, PRPF31, PHB1, SHISA4, TOP2A, ETV1, TCOF1, DLG3, RAI1, TNNT1, PPP1CC, CTDNEP1, FGF6, EPHA1, FGF2, PUDP, EXPH5, SPSB1, CCDC71L, KLHL6, VSTM2L, CDK14, CYP2B6, FGF5, EPAS1, SLC22A6, CHST2, CRIP2, R3HCC1, SRSF5, ZNF77, DHX34, KLHDC8B, SHCBP1, KIF3C, PLEKHM2, CITED2, RCCD1, VSIR, GXYLT1, SPEG, PGBD5, SHANK3, GFER, NPR2, PDLIM7, PGAP4, ITK, HOXC13, RBM24, CUL7, CREB3L1, LRRC45, AP5B1, CLDN12, BHLHE40, PHAF1, CNN1, RHNO1, SYMPK, SSTR2, P4HB, MANEA, SOX9, EBF4, UBALD1, ASPSCR1, MIMS1, TBC1D20, PLCB4, LASP1, JCAD, MAGEA6, SLC41A1, AKR1C3, TMEM164, PTPRU, MIDEAS, CRACD, UBA5, SOCS5, YPEL5, RNF157, PIP5K1C, RTL6, SPINDOC, KIF26A, TFAP4, TMEM54, PLCL2, MORF4L1, TNK2, TRIM2, TUFT1, CCDC88C, CLIP3, FHL3, CBARP, PDZD8, PER3, MARK4, ITGA5, BCL2L1, CYC1, SLC30A9, KCNIP3, CEP85, SFPQ, EIF4EBP2, SYK, MAFG, PITHD1, PDE4A, ATAD3A, SRGAP2B, KANSL3, CKAP2, RPS29, FGFR2, ACSL4, RANGAP1, POLR2M, HOXB9, DCP2, TCEA2, SPTAN1, ELFN2, JAK3, STK35, RAB10, LDB1, LIFR, SULT1A1, GPR107, PAK3, PLAC8, GRB10, CALM3, PAX5, DENND5B, VAMP3, PKMYT1, VMP1, ANKRD13A, RECQL4, DUSP2, EFEMP2, CSRNP1, EMC1, GAS6, FASN, CNN2, TINAGL1, ZDHHC14, EPS8L2, DBN1, UGCG, ZNF616, PRR14, CDK16, PARP1, SLC25A32, GNPDA1, RASGRF1, ZBTB12, ENTPD4, NHERF2, GBP1, TOP1MT, UBE2S, PIM1, PTPRD, HGF, ZFAND2B, HLA-A, SH3BGRL3, SFR1, SSH2, PTK2, FCGR3A, BICRA, BACE2, SEC61B, KCNK6, PAM, TNPO2, RBM42, SERP1, CEACAM19, GID4, PTPRJ, COL11A1, PEAK1, GOLT1B, GABRQ, DDR1, SMIM14, PHF12, ALDH4A1, AFAP1L1, COPS7B, IL4I1, NDRG3, KLF11, NUDT4, CDC20, KLHL42, CCDC102A, IL1RAP, VPS25, CYBA, SYNGR2, OSBPL7, AGAP3, SH3GLB2, WWC1, HK2, ZNF768, TOMM22, PLA2G12A, BEX1, EPHB2, ATP11A, MYO9B, ZNF385A, EBI3, FGR, FNBP1, ARHGAP11A, HSDL2, ROS1, PPP1R13L, FITM2, SNRPB, MAZ, PCOLCE, ATAD2, NDUFS7, MCRS1, ARSJ, CHST3, ZNF688, PDE8A, ADCY6, CCNG1, FZD2, SEMA6B, NPM1, DSG2, SF3A2, ERG, METRNL, NFIL3, SNRPD2, DHCR24, CNPY3, RPA1, TMA7, PTPRA, PALM3, SEPTIN9, GGA3, GAS2L3, KTN1, LMBR1L, C11orf24, RCAN3, CACNA1G, NUAK2, FAM234A, RGS19, PYGO2, CTSA, AP1S3, EDEM1, UBTD1, DSCAM, SIX5, SEMA4B, ZNF514, CDK9, PRPSAP1, RGMB, COMMD9, DUSP22, GABRE, ROR1, LDOC1, AK4, GGA2, PRKCSH, GNB1L, LRRC8A, KHNYN, FOSL2, ALPK2, UBE2Z, C5orf15, KLC2, MFAP3L, EPHA2, FAM133A, CENPE, BRAT1, AGPAT1, DAZAP1, RALGPS2, GGN, KCTD2, ULK3, CANT1, HABP4, NOS3, GPT2, ELK1, ARHGAP33, RAPGEF1, KRT17, PSMB5, ARHGEF11, ZEB2, LONRF2, ITGA7, EHD2, NUP210, KIF14, SHROOM2, MARCKSL1, CEP131, ANXA6, PKN3, SLC7A1, DONSON, CTBP1, PCGF3, VGLL3, SSBP2, GSK3B, LANCL2, OAS3, SLC33A1, NAT10, ZFPM2, TSPYL5, FURIN, CD81, CMIP, PMEPA1, MUC1, LARP4B, TACC3, PKDCC, CARM1, PTPN23, KIF18B, MIER3, PSMC3, SNAPC2, FARP2, YIF1B, COL16A1, AKT2, CABLES2, PRRC2C, ZCCHC24, ADGRG1, YOD1, PLRG1, FUT4, PPP1R15A, SOX12, DHX35, MTA1, ARHGAP23, REPIN1, PAFAH2, TNFRSF8, ADAMTS12, ZBTB43, TBL1X, TNS1, BRPF1, RNF38, TAGLN, HSPG2, KANK2, RHPN1, ZNF426, PLXND1, TRMT13, KPNA6, SNX18, TENM2, TSPYL2, CYP1A2, SINHCAF, TP53INP1, CLCF1, GLIPR2, ARHGDIB, TTI2, YAP1, MAPKAP1, AAR2, TCF7, PPP1R14B, EIF2D, TIE1, FAM199X, DAG1, INPPL1, ABCC6, NAB2, GIPC1, ACTG1, KRT19, TPST2, LRWD1, CCDC69, PRKCA, SRC, CDCA3, SIPA1L3, VPS37C, NTRK2, PCNX3, DDX46, ADIPOR1, MID1, DDHD1, CHST12, LBH, FAM171A1, MST1R, TMEM259, NT5C3A, VOPP1, LTBP2, FOXK1, ATP13A1, AKT1S1, TMEM64, COX6A1, RPS27A, GANAB, IQCB1, PHTF2, SORBS3, GSK3A, ELP1, IGFBP3, CHRDL1, FADS3, DHRS7, ANXA7, SLC35B4, RPLP1, OR2I1, B4GALT2, COL6A2, SDHA, DPYSL4, SCAMP1, TRUB1, TBC1D5, SGSH, PDGFC, THY1, SLC35G1, FAM234B, CDC25A, KNSTRN, SERTAD2, PLEKHH3, PDGFRB, YY1AP1, NDUFS5, PPP1R37, ARHGEF1, ARVCF, MAD1L1, PFAS, UNC45A, PLCB3, SELENOT, SARDH, BOK, MYADM, MBOAT7, SCPEP1, UAP1, CYP4B1, KSR1, CTTNBP2NL, FZD1, CCDC50, PHETA1, PIK3CG, SYVN1, COPE, PDXP, NLRP1, SRD5A2, TMEM127, ERLIN1, EPHA7, CKAP2L, GLE1, ATF1, ZFP36L2, SLC7A5, ATP6V1A, TP53I13, SCAF11, IGF2R, ENDOV, WIPI2, STX11, EPHB3, MSL1, TYMS, PRSS23, PTGFR, GPX1, TNFRSF10A, KNOP1, MTSS2, LRP5, CCN1, NRTN, PPIF, LMNB1, MVK, ZSWIM6, SOWAHC, PDP1, ZAP70, PPTC7, HMMR, ZBTB41, WDR54, FBXO4, TRIM56, APH1B, RPS6KA3, PANX2, PRR13, CLASRP, CPOX, ZNF414, UBR7, AMH, EPHA8, ABCA3, SLC38A12, PPME1, ZNF367, ADGRA2, PPP2R3A, FSTL3, ATP6V0D1, IGF2BP2, CCDC3, PBX2, LTBR, CYB5B, ADGRB2, PLEKHG3, PCTP, TAP1, USF3, HSPA4L, GGA1, VPS35, ERF, BTK, TNFRSF10B, TBC1D17, TBCC, NUDC, SERPINE1, FOSL1, ASAH1, MTCL1, MGAT5B, FRS2, OCIAD2, CNOT12, ARL2, ZBTB4, ZBTB7B, SH2B1, DR1, HCN2, FAM204A, TLNRD1, ABCF1, EGR3, TMEM231, CBX4, MOK, CD151, ENTREP3, CHST10, RRAS, PTPA, MYH9, JUNB, C6orf47, ADAM21, LYPD6, SMARCB1, EPRS1, CSNK2A1, VAV2, ATP13A2, HEXIM1, TLE2, AGBL5, WDFY2, MAN2A1, DEAF1, TPRN, PBRM1, ZKSCAN1, BRD9, CELSR1, DBNDD1, MARCHF2, REEP5, TLCD3A, BCAT2, AKT3, SMTN, TRAPPC12, ZNF658, RIN2, LZTS3, HOMER2, RDH10, CD19, FAAP100, PRKCG, GPR153, LAMC2, ZNF655, PAK4, AARS2, TMX1, DVL2, APAF1, MVD, MARVELD1, FOXO3, SLC9A1, CHTF18, TCTN2, RET, MEX3D, TLE1, TRAF3, COL5A2, ADGRL1, CD33, MOB3A, TMEM156, RASA3, MAP3K7, TBC1D9B, TSC2, ZNF532, CCNI, CILP2, RUSC1, GPR157, CARHSP1, FGFR3, PLBD2, NAA50, SLC44A2, VPS26B, SYNC, BAG3, ALDH5A1, ZNF76, RAC3, P2RY6, ANP32E, NPAS3, CNOT9, LIMS2, CLOCK, TSN, RUNX3, HCLS1, BICD2, SHC2, OSBPL3, PODXL, DSP, UBE3B, MARS1, TWSG1, CD79B, RIPK4, LSG1, NCSTN, SLIT2, TRPS1, EPB41L3, SFT2D1, HBEGF, NHSL3, DENND2A, MYH14, ARF3, SACK1H, RALGPS1, MRPL30, RNF14, NKIRAS2, DENND4B, ICOSLG, EPHB1, SEPTIN5, TRIB1, POLR2L, HNF1A, ZNF664, CTC1, MCL1, TSHZ3, C17orf58, EI24, ATPSCKMT, PELI2, EVI5L, RNF43, MEX3A, PXMP4, ZW10, EGFR, FRMD4A, KYNU, CALU, KLHDC3, CALR, CAPN5, ARID4B, ALDH16A1, PGM2, ZNF579, MTMR10, TMEM178B, RFXANK, NUCB1, UBALD2, MPL, IRS1, PEG10, PBX3, SMIM3, COPG2, SPTBN2, EPB41L4B, EDN1, MKI67, NABP1, NPRL3, TRAF2, FCHSD2, UBE2L6, LDHA, POM121, DIPK2A, NFATC4, DUSP14, MED11, DUSP7, OTUB1, SH3GL3, EIF3F, MICAL2, SOX13, USP36, UNKL, EXOC4, FAF2, FSTL1, HIC1, MESD, CBFB, TEK, DENND11, UNC13B, BAIAP2, SIPA1L1, ATPAF1, MAP1S, COA1, GDI1, IGFBP7, DIPK1A, NFKBIB, VPS53, RNF215, MARCKS, TTC9, INTS14, IGFN1, ACTR2, NFE2L1, OGFR, RNF19A, SALL2, LSS, COL4A1, ERG28, ARHGEF10L, TNFSF9, CELF1, AP4S1, ARSD, SDHC, PARP9, MAP3K9, HDGFL2, CHD9, TNIK, INF2, CCSAP, KIF3A, RPS27L, SAMD1, FOSB, KCNS3, PLEKHH1, PPP2R5B, PABPC4, LMO7, SLIT3, MFSD2A, PIP4K2C, NTN4, BAG6, SND1, SERINC2, TRIOBP, LARP1, TNPO1, TSLIG3A, ARID3B, SETD7, PPP1R3B, MAPK9, NLGN2, EGR1, HMG20A, NCOR2, ITPR3, ATP9B, PMVK, PTTG1, G3BP2, TGOLN2, POLR2D, OAT, PRMT6, CNRIP1, SEMA7A, ERBB3, KATNAL1, RBM15B, CCDC92, EIF1AD, PRR22, ANO9, ZSWIM9, TTC27, TTYH3, RHOBTB3, MMP16, C9orf78, ARRB1, NAB1, FAM222A, MAGEC2, PIM3, TRIM58, STS, RAB11FIP5, MCRIP2, TSC1, MIDN, ALKBH5, ELF4, HAX1, DNAJC1, RELL2, NDRG4, PPP6R1, PER1, B4GALT1, MITF, CSPG4, KDM2B, PLPPR2, ABLIM3, TXN, ACVR1B, PRDX4, NFIB, C1QTNF6, SLC35E2B, ZFPM1, PHACTR2, INTS5, CCN2, AP1M1, DKK3, IER5L, PLEKHB2, IL32, CLDN1, TRIP6, AARS1, PLEKHA3, GCLM, ECI1, PELI3, SRI, BET1, CSF2, ACOX3, AJM1, ZBTB42, FKBP4, PDGFRA, TXNDC16, ST6GALNAC5, LHFPL2, DPYSL3, DDI2, TMEM109, TBXA2R, IGFBP4, HOXA3, PIM2, HDAC1, RP2, SPTY2D1, DLX2, LRFN4, NOSIP, NTRK3, HIC2, ST3GAL5, TMBIM6, PYM1, BLK, ANKRD52, CARD10, CACNG7, LIN7C, STC1, POLR1A, MMP9, TYW1, MPP2, SMAD5, NOTCH2, NOTCH3, IGF1, RAB5B, LSM4, DGCR2, PPP1R10, CYTH1, JMY, DDX20, MIIP, RYBP, WNT3, KDELR2, GPATCH3, FLNC, PFKL, EXOC2, HYOU1, SUGP1, LFNG, SHARPIN, GTF2E1, ABCC5, JADE2, MTHFD1L, PHLPP1, CDCA8, JUP, SLC35D1, EPHA3, KCNC4, CCDC9, PCK2, WBP4, ZNF618, PLEKHG2, CCP110, CASKIN2, TOR4A, CPA4, SLC35F5, CDK12, HMGA1, LRP10, COL4A5, SULF1, BCCIP, BCL9L, FMN2, ADRM1, CREB3L2, SF3B2, WIPF1, LRP12, CCNT1, VCAN, ARAP3, DYNLL1, ZBTB17, LOXL1, TSHR, SERINC5, SERPINB6, WDR26, VPS39, NOVA2, RAB2B, MAMLD1, TEAD1, ZNF444, ZYX, SGF29, CCDC9B, UNG, MDH2, BCL2L11, CRLF3, CYP2E1, LARGE1, TOR1B, SLC22A2, PBXIP1, TCIM, IFI6, NIPAL1, R3HDM2, RCC1L, MIGA1, PACS1, DOK1, MAP3K10, HGS, PCSK9, IER3, LTBP3, CFL2, PDZD4, FAS, ARNT, CEMIP, ECE1, AKIRIN2, MAP2K7, ADARB1, FBXW11, AFDN, COL18A1, CXCL12, N4BP3, WDR11, POLR1G, CDS2, SEPTIN11, ZNF354A, KYAT1, AOX1, CREB1, GTF3C1, CNTNAP1, FOXD1, CCNB1, NRP1, HTR1B, MLXIP, PGAP6, UGT1A1, CARD11, PALM, FAM53C, TARBP2, INA, DNAJB14, APBA2, SOX4, IRF2BP1, TMEM216, MYO18A, ASCC2, NIBAN2, MBNL1, CAMK2N2, PGK1, JPH2, ZNF318, LEPROT, MRPL14, MAPK6, GRIN2A, SLC20A2, CCDC106, NUP58, GABRA3, NSMCE1, NCF2, ARPC1A, CDH1, SECISBP2L, ZFYVE27, FEZ1, ADO, SLC1A5, MAPK12, POMT2, HOOK2, HS3ST3A1, PTPRK, ABCB1, CPM, FBXL7, H2AX, NHSL1, RAB14, GPSM1, CACNG4, IRF2BP2, CD22, FICD, APBB2, CYCS, WBP11, KCTD5, G2E3, ARHGDIA, DCAF5, SLC6A8, BUB3, YTHDF1, TRPM4, COX8A, DOCK6, RPL26L1, POFUT2, IARS1, MKNK2, TMEM214, GOT2, GNA11, SCRIB, EDRF1, GOLGA2, NUP42, CREB5, TFRC, ECT2, TOB2, TNRC6B, SEPHS2, MAPK8IP3, ADAMTS10, NT5C3B, SLC25A22, NEXN, MYBL1, CSF1R, PPP3R1, EFNA2, NDUFS2, FBXO28, ENGASE, TBC1D2, PPP2R5D, TBC1D10B, SDC3, JUND, RRBP1, RAVER1, CHST14, ABCA5, OXTR, MLF2, LITAF, SLC25A13, CSF1, TECPR2, PIGK, PPP1CB, ANKRD54, SCARF2, QPCT, GJA1, AMPD2, TMEM200A, SLC35A2, ARAP1, MAVS, MARCHF4, CDH24, CLCN5, FLAD1, AMOTL2, TNFRSF21, SLC52A2, THSD4, TOP1, DNAJB12, CPEB4, CCDC85B, PIK3CB, PCGF2, GET1, SEZ6L2, TMEM170A, FAM217B, KIFC2, FXR2, SLC1A4, MEIS3, KLF10, CDCP1, NMI, RELB, CASP7, RNF19B, MYORG, LIMD2, CYB5R5, PLTP, H1-10, STC2, EFNB3, TEAD2, S1PR3, CAPZB, DACT3, POM121C, ZNF585B, SACK1G, NFYC, NTRK1, BOC, BCL7A, RHOB, PAPLN, TMED9, STAP2, NPAT, NATD1, DHX37, SYNJ2BP, RAD23A, ZNF589, TMED10, NGRN, ALG9, TMPRSS2, MAD2L2, STK24, OTUD4, TSHZ1, LMF2, SLC7A2, BNIP3, E2F2, PCSK1N, CYP1B1, VHL, TLE5, ATN1, LCK, RELN, NAV2, CHD6, SLC17A5, AUTS2, SPAG7, SLC9A9, ARL8B, FGFR1, CCDC80, GIT2, CLIC4, USP6NL, CLIP2, RHOG, DAB2IP, S100A16, STX12, KRABD3, ANKRD13B, SHISA5, WNK4, CHRNB1, STARD7, CNOT6L, SIDT2, LPCAT1, RNF167, SV2A, FGFR4, LTBP1, SZRD1, MGLL, KIF11, PREPL, MCMBP, FLT4, PPIP5K2, SUSD6, ZKSCAN2, BAHCC1, TIMELESS, ZNF845, KIAA1671, PLIN3, NEO1, PDK1, PPP6R2, ATP6V0A1, PIEZO1, ANKRD27, EXD2, MRPL9, B4GALT6, SPATC1L, IL7R, PPP1R9B, PDCD1LG2, AGO2, ICMT, SEC13, PCBP4, TMED1, CKS2, WDR1, PIGZ, RUFY1, SLC39A7, NAV1, SLC35A5, RIC1, CPNE2, IMMT, RARA, ARHGAP21, CD276, ZCCHC3, ACTR1A, CTIF, NET1, RTL8C, RAB11FIP4, RSAD1, FHIP2B, PLK3, SSBP4, POLE3, ZNF133, GRIK5, TUBG1, SDC1, SSH1, RPUSD1, SDK1, SRMS, ZSCAN30, PEAR1, SQSTM1, PRDM1, FHIP2A, TRMT2B, ZDHHC16, PLAGL1, NGF, COL7A1, PAPPA, LPP, WDR77, CHERP, RAB22A, JDP2, MCAM, FSCN1, PREB, YIPF1, LAMA5, AURKA, NCK2, NNMT, ATE1, CDKN2C, TCF3, TWF2, GNS, RFTN1, FKRP, TM4SF1, RBM25, TNFRSF14, TRIM25, LAMTOR1, SRF, ULBP1, RGL3, OAZ1, ATG16L2, CAD, KLF16, SRGAP2, ZCCHC14, SAMD14, SURF4, SCML1, CXCL1, MEST, PRCC, NXPH4, BAIAP3, ANXA4, TIMM22, CD274, AP1B1, MAP3K3, APOBEC3C, GNAQ, PMM1, NPDC1, CCSER2, BNC1, SH3KBP1, SLC12A8, ISOC2, CUL4B, AR, GBP2, SUSD5, LRCH1, FAM162A, MPV17L2, RPL5, HUWE1, FAM174C, CLPP, RAB3B, MAP1B, SELENOF, TMEM184B, TRABD2A, NUBP2, MEMO1, RNF4, EPN1, NACC1, SFXN1, C1D, SRRM2, C2CD2, NCLN, WIPF2, MGAT4B, EPB41L5, YPEL1, ERLIN2, QPRT, ABL1, LOX, DUS3L, HIPK3, SLC20A1, SH2B3, CUX1, TGFB1, PIK3CA, RTN2, SFT2D2, CSK, CCBE1, HIPK2, ADAM19, PRKCB, ADD1, SETD1B, ENO2, FMNL1, PLXNA1, OSBPL5, RAB11FIP3, NOL10, KMT2B, BCL2L13, PXN, DENND1A, PHF5A, ZBTB5, CITED4, USP24, PIGH, JAG2, MEIS2, SIPA1, PERP, MRFAP1, IRF7, TBC1D9, NT5DC2, HINT1, BLCAP, IGFBP6, ADCY9, KIF23, TNFRSF12A, PPARD, POC1B, PIP5K1A, NT5M, ZFYVE26, DLG5, ERI3, NDUFA10, PDCD1, TRAF5, CCDC120, LPIN2, ACSF2, FJX1, MYO6, AKAP9, PAFAH1B2, PTP4A2, HPS4, SURF6, MAN1B1, KIT, SEC23IP

Column: mmc1.xlsx-Supplementary_Data_2-Associated_Gene_Name
Caption: of 35 million reads per sample. After quality trimming, 211.6 million high-quality reads remained (**Data S1**)  Data S1. Sheets S1–S7
Genes (1861): SCRIB, SEPHS2, EDEM1, FOXC2, LTAP1, PPTC7, SPEG, G2E3, RPS27L, PEG10, LMNB1, VGLL3, USF3, MARCKS, C8orf82, TMEM132D, ZBTB4, CNN1, ZFPM2, NDRG3, ARNT, P2RY6, SEC61B, WWC1, NTN4, SFT2D1, NFATC4, MAFG, R3HCC1, WBP4, ALDH16A1, PRKCG, CYP2C9, HOMER2, DLG5, BUB3, ATP11A, SUGP1, PPP1R15A, CLASRP, GSK3A, RALGPS2, TRMT13, KCNG1, FBXO28, ALK, RPS27A, PTP4A2, CDK16, GPT2, CRLF3, RALGAPA2, SDHA, ARHGAP11A, MAGEC1, NAV1, H2AX, ROS1, SPINDOC, ARID4B, LCK, COL18A1, RUBCN, SRSF5, LRP2, CHST3, KANSL3, CACNA1G, PCSK9, EHMT1, ARSD, C17orf58, NAB1, ARHGAP33, CNOT12, GBP2, RNF41, MAD1L1, PHF1, PPP2R1B, CTDNEP1, PAFAH2, MPST, IRF2BP2, ASCC2, DPYSL3, SERPINB6, PBX3, BOC, WDR26, TMEM164, RAB15, HMG20A, SEC13, SRSF7, ZBTB42, IGF2BP2, GBP1, EPHB3, STS, UBE3B, SNRPD2, SEMA7A, SFXN1, SDC1, FLNC, CLIP3, KSR1, ZBTB12, LRFN4, CDH3, FAM222A, OCEL1, USP40, PER3, DDI2, FAM217B, NFKBIB, SURF4, MST1R, PRKCA, SULT1A1, AARS2, GIPC1, RHOG, USP24, PLTP, SUSD6, SHISAL1, TM4SF1, ANKRD13A, SAMHD1, SSBP2, B4GALT6, CTC1, ARF3, ARHGAP21, JMY, MAP3K10, CCDC69, ANP32E, GGN, ALPK2, CBX4, ARHGEF10L, PTK2, ITPR3, MAGEA6, AKAP12, PPP1R14B, SLC6A9, DENND11, ALDH1A3, TMX1, ANKRD11, AGPAT1, YIPF2, PRPF19, SOX4, ULK3, CANT1, GCNT2, DHCR24, CD22, VPS37C, SARDH, FURIN, ITGA5, LASP1, BAHCC1, RHOBTB3, TPST2, CDK9, GATA2, SYMPK, LAMA5, KANK2, CCNB1, TGFBI, FUT4, FNBP1, CARD11, CNTNAP1, PDP1, NUDT4, TBC1D2, TSLIG3A, CREB3L1, PGBD5, KCTD12, CHST10, AGBL5, TRIOBP, MAZ, MLF2, SLC25A22, DNAJB12, TNNT1, NT5M, TDG, OSBPL7, TRIM58, RABL6, KIAA1671, STC1, TLK2, PHACTR2, GPR153, CHTF18, HDGFL2, TBC1D13, PAM, PAX5, SLC1A4, FZD2, TUBG1, LIN7C, RAPGEF1, EI24, STAP2, CNPY3, MIGA1, BHLHE40, ABHD17C, PRMT6, ABCA5, SLC35A2, PDE8A, ABL1, ZNF525, TMED9, AKIRIN2, TNFSF9, COPS7B, ZNF532, MVD, RNF19A, PER1, S1PR3, FZD1, TSHZ1, TNFRSF21, TRIM25, R3HDM2, COL7A1, KLF11, COL6A2, PIP4K2C, SFT2D2, WDR54, ENGASE, ERBB3, MYBL1, TP53INP2, SNCA, YIF1B, ARHGDIB, CYC1, NCK2, SZRD1, ADAMTS12, GCLM, AKT3, RGS19, ABCA3, COL5A1, NCAM1, TNFRSF10B, KDM2B, RNF4, ZNF444, PIK3CG, ADAMTSL5, HOXA3, ANKRD13B, PYGO2, TTC27, SLC35B4, LONP1, FLT3, CRISPLD2, CLDN12, SH3GL3, SLC33A1, LTBP3, FGFR2, MGAT5, C1QTNF6, SETD1B, YIPF1, ZDHHC14, TGFB3, SV2A, SLC9A9, CPNE2, TMEM109, LAMP1, TNFRSF8, EXD2, TGFBRAP1, RP2, NPTXR, PFAS, HK2, ITGA1, RNF157, BRAT1, ENTREP3, ARID3A, TFAP4, CDCA3, KPNA6, APAF1, TOR1B, CLDN1, CDC20, ATXN7L3B, MRFAP1, NEXN, SPTBN2, EIF1AD, RHOB, ATPAF1, WNK4, NUBP2, TMEM259, TMEM170A, TOP1MT, NUP58, CFL2, CCND3, ARHGEF1, MESD, ZSWIM9, SHISA5, GABRQ, CCDC9, ETV1, EPB41L3, HS3ST3A1, MAN2A1, THY1, TCF7L1, NAA50, PCNX3, EPHB1, HSPG2, MRPL30, ABCC5, TP53INP1, TUFT1, ELFN2, BRPF3, DSCAM, HIC1, TNRC6B, FHOD1, CSNK2A1, HLA-A, GNAQ, PMVK, SYNGR2, RNF215, COL16A1, ZNF367, DHX35, TLCD3A, NINL, MAP1B, EIF2D, VMP1, FAM53C, LMF2, TSC1, SLC46A3, CCNG1, DENND2A, MARK4, MAP3K9, CSRNP2, EPHB4, MEX3A, SIRPA, OCIAD2, ANKRD54, PERP, CEP85, NNMT, TXN, FHL3, GPATCH3, PREB, DBF4, SLC7A1, NOL4L, SMIM14, CCP110, MAF1, GAS2L3, TMEM127, RUNX3, GAS2L1, ATPSCKMT, NOTCH2, PPP1R37, GNPDA1, DIPK2A, ANO9, CXCL1, PHETA1, KLF16, KIF11, S100A16, PAPPA, SFR1, FBXO41, TXNRD1, BICD2, PGAP4, ATG14, MCAM, EXOC2, RPLP1, GOLT1B, MICB, TMED1, NKIRAS2, ORAI1, SLC4A8, ERI3, MIDEAS, PDE4A, BNIP3, VSTM2L, GPANK1, CDKN2C, SLC35D1, KAT2A, OAS3, SF3B2, CBARP, UNKL, TNIK, FBXO4, CNOT6, TIE1, TXNDC16, ACSL4, LANCL2, MTHFD1L, VAMP3, PLEKHG3, APBA2, GLG1, FHIP2A, ABCB1, PLCXD1, REPIN1, CKAP2, RTN2, ECE1, BEX1, PLK3, CCDC102A, LPP, TMEM156, NPM1, SH3KBP1, SPAG9, NPDC1, C5orf15, ZBTB41, PCTP, DOK1, YPEL1, GLIPR2, DENND4B, SLC52A2, HDAC7, MOB3A, CSRNP1, MAMLD1, ZNF706, LOXL1, METRNL, PANX2, CHST14, MT-CYB, CCNF, CILP2, NFE2L1, FICD, CREB3L2, STX11, POLDIP3, VPS26B, YPEL5, FSCN1, GPX1, LFNG, MED11, PLRG1, ZNF688, POLR2D, MRPS23, ELP1, HSDL2, BLCAP, MBNL1, SERINC2, MMP9, HOOK2, EIF4EBP2, IGFBP7, GNB1, POMT2, FLAD1, YAP1, SET, ADGRL1, INTS14, FASN, PNRC2, BOD1, PBX2, FCHSD2, MTCL1, BACE2, TOP1, PDGFRB, TOB2, SALL2, ARRB1, MFAP3L, UNC45A, PDCD1LG2, DLK2, RAI1, KIT, RPL26L1, UBALD2, CHRNB1, FN1, COMMD9, FAM162A, ATAD2, TYW1, PMEPA1, FITM2, RYBP, ANKRD52, MCRS1, HGF, PGM2, ADO, NSMCE1, MAN1B1, TEAD2, GSK3B, SLFN12, VSIR, PHB1, IQCB1, STK25, LRRC45, CRIP2, PBRM1, SH3BP4, H1-10, KDELR2, BCCIP, KLHL8, SIDT2, TRAPPC12, RHBDF1, ITK, PCBP3, EFEMP2, KIF14, B4GALT1, SCAF11, NDUFS2, SRI, SOX13, UBE2L6, TP53I13, LOX, TGM2, NES, CBX6, ZNF229, DAZAP1, EPN1, VPS39, KLF10, MEIS3, HPSE, RNF14, TBC1D17, TCF3, PLAC8, DCP2, DDR1, THSD4, RELL2, AMOTL2, UBALD1, ANKRD46, DUSP22, RCC1L, PDGFC, KRT17, SHLD2, PIEZO1, GPR107, ZNF133, SEC23IP, XYLT2, SCARF2, ZNF658, TOP2A, PPP2R3A, MEST, ELK1, TMEM147, SLC35F5, BNC1, CLCN5, MAP1S, TRIM2, NCOR2, STMN3, POFUT2, NR1D1, SLC6A8, ARHGEF11, ACOX3, AURKA, FAM199X, ECI1, FOSB, SECISBP2L, ARPC1A, UGCG, TCTN2, MCMBP, RUFY1, DDX20, HSPE1, DDR2, NCF2, AAK1, NOS3, TRAF3, BOK, ZBTB43, AR, WNT3, RASA3, CCDC80, CTTNBP2NL, NDEL1, ERLIN1, ERG, LIMD2, PHAF1, RCAN3, RNASEH1, CD81, TFDP2, WDR11, GXYLT1, MARCKSL1, PPP1R10, PIGH, IRF2BP1, TRAF2, TRABD2A, CASP7, CYTH1, NLGN2, DUSP2, AKT1S1, TMEM87B, FXR2, DENND5B, SRMS, GRIK5, VPS35, LMBR1L, ERF, DKK3, PRRC2C, JPH2, ITGA7, SYNJ2BP, SEC16A, MAPK11, RAB11FIP5, SLC7A5, POC1B, RAB3B, TMEM64, GTF3C1, CAPZB, FAM174C, AK4, SHISA4, RPUSD1, CSPG4, RAD23A, SIX5, ZFPM1, DLX2, RHNO1, EPB41L4B, RBM24, SETD7, TIMELESS, RIN2, DUS3L, DDHD1, PBXIP1, SRRM2, NUDCD3, CHST12, FOXRED2, ATN1, PTPRJ, FSTL1, CYP3A4, PACS1, CYCS, FBXL7, RAB14, FAM234B, MGLL, SHANK3, LITAF, PXN, HIC2, H3-3A, CAMK2N2, KLF13, UBR1, MAVS, P4HB, CSF1, CCN1, PIP5K1C, LEPROT, BRPF1, DKK1, PPP1CC, CYP2B6, ABHD17A, NOTCH3, PLBD2, TLNRD1, PLEKHH1, LSM4, AKNA, SERPINE1, BTK, CDK5RAP3, KCNS3, MORF4L1, NDUFS7, TSHZ3, N4BP3, MYH14, PRPF31, CDS2, TMEM178B, CCDC3, GTF2I, ARL2, LSG1, LRWD1, SEMA4C, LRP5, SIAH2, YTHDF1, AP1S3, TNFRSF10A, SACK1G, MAP2K3, BCL2L13, CPA4, CD19, ZNF845, SERPINB7, GALNT14, ACTR1A, EXPH5, NCF4, CAPN15, ADRM1, ARSJ, ZNF318, OSBPL5, GGA3, EPHA4, FGF2, CALM3, CORO2B, KIF18A, PIM1, TOR4A, COL5A2, SLC35E2B, TAGLN, SGF29, SERP1, ADAMTS10, DDX46, SYNC, INA, AGAP3, NAT10, PAK3, CMIP, DVL3, MRPL14, ZNF77, TSHR, HABP4, TCIM, ATP13A1, AMPD2, UBA5, CYP1B1, UGT1A8, LZTS3, FMN2, MYADM, ARVCF, ZKSCAN2, DHX37, CYP2E1, NDUFS5, SHH, LONRF2, JAG2, C3orf70, PPP1R13L, NUS1, PHLDA3, LDOC1, FGFR1, UBE2S, PDK1, CUX1, CCDC88C, CSF2, LARP1, DEAF1, PLEKHA1, SH3GL1, TGOLN2, RAB11FIP3, JUND, CHERP, MBOAT7, NUAK2, FRYL, AKT1, PLIN3, SLC4A7, KCNK6, AKAP9, OXTR, SYK, RASGRF1, ATP13A2, BBC3, FGFR3, BAIAP3, MICAL2, PGAP6, ALDH5A1, PTTG1, ZNF426, PPP1R9B, ARTN, VOPP1, FAM171A1, FARP2, ARHGEF9, UBN1, POM121, SH2B3, MSL1, PELI3, RFXANK, SLC20A2, COL11A1, JUNB, CNRIP1, CUL4B, MAD2L2, ACTG1, QPRT, MGAT4B, FAM234A, MCL1, FZD3, ZNF25, PAPLN, RIC1, SHC2, PLCG1, SMAD5, PPP3R1, TACC3, SULF1, CSF1R, EPHA1, ATP9B, IGFN1, PLAGL2, CREB5, ZNF589, SLC35A5, TMEM54, PLEKHM2, ADAM19, NOLC1, ERG28, CRACD, APLP1, SPSB1, FAAP100, PLCL2, SH2B1, SLC12A8, IL4I1, ZNF664, MEX3D, TBCC, CLCF1, CCSAP, POLR1G, ADCY6, CKS2, RRAS, CEACAM19, DSP, STC2, NGF, ADAM15, VAV2, SERTAD2, E2F2, GAS6, IL32, PMM1, RCCD1, CARHSP1, FGF6, LSS, HES4, PLEKHA3, TAB3, FAF2, MFSD2A, MYL12A, PLCB4, CLIC4, AP1B1, HDAC1, CLPP, A4GALT, CCDC71L, TPRN, IRS1, KLHL6, TCEA2, PLEKHH3, CELF1, EPS8L2, POLR2L, RUSC2, EHD2, EPHA3, C11orf24, CACNG4, MID1, UBR7, SENP2, TWF2, SLC17A5, SLC22A2, AMZ2, DENND5A, ROR1, TRNP1, SHROOM2, CCND1, GPR180, TTC9, KNSTRN, HCLS1, PPP1CB, TINAGL1, SMIM3, GPKOW, TECPR2, TPM4, VHL, AFDN, ARAP3, COX8A, LPIN2, PRKCSH, MTA1, CYB5R5, PLPPR2, NUP42, CITED4, LAMTOR1, HIP1R, PARP1, COPE, EPAS1, EXOC4, NIBAN2, MT-ATP6, CTIF, JUP, MOK, DACT3, RAB11FIP4, RPS26, SNRPB, PEAK1, NT5C3A, BCAT2, CHD6, HPS4, DGCR2, GGA2, MT-ND6, TMEM200A, ABCF1, SHCBP1, HAX1, PDZD4, ADCY9, HSPH1, PPP2R5D, AMH, SND1, ADD1, CARM1, ARHGAP35, PIGK, MDH2, FLNA, PLEKHG2, PCK2, CHD9, COPG2, PHF5A, ILF2, MVK, RAB10, LHFPL2, BCL7B, NFYC, PABPC4, HTR1B, TSPYL5, HEXIM1, HYOU1, MEMO1, MPL, AJM1, SLC44A1, MAPK12, ROBO3, AOX1, PHF12, CCDC92, REEP5, CCNI, FOSL2, ZSCAN29, PPP6R1, MPP2, LTBP1, GPAA1, BRD9, PXMP4, FBXW11, CALU, LARGE1, SRD5A2, UAP1, PDXP, TGFB1, NET1, ACTR2, RNF19B, MAP3K7, TTI2, TSC2, KRT19, CPEB4, TRMT2B, ELF4, FAM167A, HOXC13, SH3RF3, CLIP2, NPAS3, WIPF2, COL4A5, DUSP7, SDHD, ACVR1B, SNX18, DAG1, VPS53, JCAD, CXCL8, NUCB1, TNS1, ZNF655, WDR1, AXL, KCTD5, SLC35F2, TNPO2, TBC1D20, ADGRB2, CAPZA1, CALR, MCRIP2, LDHA, NDUFA10, BAIAP2, CDH5, ABCC2, DSG2, CDK7, NT5C3B, IGFBP6, PEAR1, ZW10, LRP10, PKDCC, RELB, SIPA1, CCSER2, NMI, CCDC50, PRR22, EDRF1, NEO1, CD33, TBC1D9B, FBXW4, ARAP1, NOL10, SLC1A5, SIPA1L1, SLIT3, POMGNT1, CD79B, PARP9, PTPN23, HMMR, ARID3B, ATAD3A, FAAP20, FBLN2, PLA2G12A, OAZ1, RGMB, ZBTB17, CNN2, CD274, GGA1, PUDP, TNFRSF14, PTGFR, UNC13B, PPP6R2, DPYSL4, IGFBP3, CCDC9B, PCGF2, SSH1, MMP16, SPTY2D1, MAP7D1, SAMD14, RALGPS1, NACAD, SPATC1L, RTL6, TWSG1, RAB23, FAM8A1, SERINC5, SACK1H, ATL2, TLE2, TRIB1, KIF23, LTBR, PPARA, EGR1, NFIL3, CSK, TMEM231, PNO1, PAK4, INPPL1, PLPP3, CABLES2, CAMK1D, TRUB1, PPP1R3B, WNT5B, GNA11, NHSL3, CD276, ERLIN2, YOD1, PHLPP1, JADE2, STARD7, PPIF, NPAT, SMARCB1, EBI3, PPARD, BICRA, TMEM184B, TIMM22, ADARB1, PRRT3, AFAP1L1, EHBP1L1, RELN, SLC9A1, CENPE, TVP23B, GLE1, ADGRG1, ZFAND2B, RPS12, DBN1, SLC66A2, NT5DC2, MYO9B, NCSTN, RAB2B, EVA1B, ST3GAL5, CASKIN2, TRPS1, ZBTB7B, IGF2R, MTSS2, RANGAP1, CIAPIN1, C2CD2, ADIPOR1, ECT2, IRF7, RET, RAC3, PRSS23, COA1, RPS6KA3, EMC1, CUL5, GRIN2A, ARL8B, FAS, KCNC4, CDC42EP1, LDB1, ISCA2, SLC35G1, IGFBP4, CACNG6, OSBPL3, BBOF1, PAFAH1B2, SHARPIN, FRS2, POP7, NTRK2, SEZ6L2, PIGZ, IGF1, RECQL4, QPCT, SELENOT, TSC22D2, CEP41, DCAF5, DNAJB14, CITED2, GET1, MDM2, ZKSCAN1, PCBP4, SPAG7, MRPL9, TLE5, SDC3, SSH2, NAB2, PLEKHB2, FAM111A, FAM133A, ZCCHC3, LRP12, PTPRK, IL1RAP, PIK3CD, RAVER1, MKS1, KIF26A, PITHD1, LBH, FLT4, HCFC1, SH3GLB2, NRTN, SLC39A7, SCPEP1, MIER2, STRN3, ACO2, GABRA3, NTRK3, HELZ, MUC1, GTF2E1, SLC20A1, RTL8C, NAV2, EPHA8, APH1B, NRP2, PDCD1, ENTPD4, DYNLL1, CCN2, DR1, SPTAN1, WASF1, SAMD1, FKBP4, CLOCK, SOX9, WDFY2, B4GALT2, DIPK1A, CDCP1, RFTN1, FXYD5, TBL1X, ATP6V1A, KIF1C, UBE2Z, CAD, RPS29, MKI67, FADS3, ADGRA2, KMT5C, ATF1, YY1AP1, TMEM216, CYP4B1, ABCC6, KTN1, OGFR, ZCCHC24, REXO1, IFI6, SMTN, SF3A2, CPTP, PSMB5, TNK2, FUBP1, FOXO3, MAPK6, TTYH3, RRBP1, ZNF76, KMT2B, OR2I1, IER2, LPCAT1, GOLGA2, CEP131, GANAB, PLAGL1, SLC41A1, IMMT, TET3, ZNF768, TENM2, RIPK4, RAB5B, CPM, DESI2, SQSTM1, PRKCB, PLXND1, ZAP70, PKMYT1, TBKBP1, ZDHHC3, SSBP4, SUSD5, C19orf53, SLC8A1, HIPK3, TMEM185A, PRR14, DHRS7, AARS1, SYVN1, PHF8, CYBA, SORBS3, RDH10, NPR2, CKAP2L, NUDC, SLC25A32, TOMM22, ATE1, ASAH1, IFIH1, RGL3, ZNF629, EPHB2, BAG3, PCSK1N, MKNK2, UBC, MGAT5B, UBA3, KIF3C, MAP3K3, SLC22A6, ISOC2, SLC38A12, NELFB, EGR3, MYL9, MAPK8IP3, KRABD3, TRIP6, CYB5B, KMT2D, ALDH4A1, MIDN, SGSH, MIIP, IER3, PALM3, FOXK1, MIER3, TEAD1, ATG16L2, BAG6, CCNT1, CDK12, SLC27A4, HBEGF, HSPA4L, LARP4B, DDAH2, KLHDC8B, VPS25, CCBE1, PYM1, MBNL2, PREPL, ARHGDIA, ASPSCR1, JDP2, UBTD1, KCTD2, PTPRU, UNG, PRDX4, NFIB, NTRK1, STX12, SH3BGRL3, ATP5MC1, VLDLR, GPATCH8, ZNF205, DBNDD1, SYNPO, FGFR4, APOBEC3C, PHF19, ALG9, GRAMD1A, NECAP2, KATNAL1, CNOT6L, PODXL, CARD10, CHST2, FOXP4, ZSCAN30, HIPK2, AP1M1, ZNF385A, MYO6, JAK3, ICMT, ZYX, TBC1D5, TLE1, TOP3A, SNAPC2, GIT2, CHMP1B, AKR1C3, ACSF2, KNOP1, TSPAN3, EPRS1, BCL7A, SEMA4B, NXPH4, PRPSAP1, SRF, PRCC, FCGR3A, SEPTIN11, AP4S1, CCDC85B, EVI5L, COX6A1, NABP1, KYAT1, DLX3, ABI2, MARVELD1, KCNIP3, CDH1, SRC, ZCCHC14, ZNF579, PDLIM7, ZNF514, TMBIM6, EFNA2, RSAD1, EDN1, NIPAL1, PFKL, PCGF3, CYP1A2, LMO7, GRB10, DUSP14, CACNA1A, RBM15B, EGFR, FMC1-LUC7L2, COL4A1, CD151, LYPD6, SCAMP1, PIK3CA, WIPI2, SURF6, EFNB3, CAPN5, HNF1A, NHSL1, EBF4, RNF167, POLR1A, SCML1, SDHC, FKRP, MLXIP, TMEM214, CBFB, PLCB3, C3, NGRN, DVL2, KLC2, ZNF616, SLC30A9, NOVA2, TFRC, ZDHHC16, PIM3, LAMC2, TMPRSS2, MITF, TNFRSF12A, RHPN1, LIFR, GNS, RNF43, JAG1, SRGAP2, RPA1, G3BP2, POLR2M, PELI2, PRR13, HIF1AN, ADAM21, GID4, EPHA7, DOCK6, BLK, ARHGAP23, MYORG, DENND1A, PPP2R5B, TNPO1, NPRL3, TAP1, PHTF2, MAGEC2, GOT2, SOX12, KHNYN, ZNF414, PDGFRA, USP36, KYNU, VGLL4, SLC35E4, MTMR10, CUL7, FSTL3, WDR77, VCAN, GNB1L, CDC25A, SCX, TMED10, C6orf47, KIF5C, AKT2, ME1, MAPK9, USP6NL, CDCA8, KIF18B, PPME1, PGK1, ABLIM3, ZFYVE27, STK24, ANXA4, IARS1, FJX1, OTUB1, EFCAB14, DHX34, CDK14, TCF7, TSN, FMNL1, CNIH3, MPV17L2, TEK, C1D, PTPRA, FOXD1, IL7R, SLC7A2, TBC1D9, GABRE, ZEB2, FOSL1, OTUD4, RBM42, LRRC8A, ZSWIM6, WIPF1, PSMC3, GDI1, WBP11, IER5L, SFPQ, CCDC106, DAB2IP, HINT1, NOSIP, CHRDL1, CLN5, PTPRD, HOXB9, SLC29A4, SOWAHC, SSTR2, MANEA, ST6GALNAC5, PRDM1, AP5B1, PIM2, RBM25, GJA1, FMNL3, LRCH1, HMGA1, KIF3B, BCL2L1, SLC16A2, NACC1, MIMS1, ENSA, TRIM56, AUTS2, KLHL42, FRMD4A, ITPR2, CDH24, MEIS2, PCOLCE, PPIP5K2, ZFP36L2, MT-ND5, SLIT2, HGS, RAB3IL1, ANXA7, SYDE1, INF2, TRAF5, POM121C, MYH9, INTS1, C9orf78, ZBTB5, RARA, BET1, TCOF1, FGR, FHIP2B, PKN3, RAB22A, EPB41L5, SDK1, MOSMO, TBXA2R, APBB2, PTPA, PALM, SLC25A13, AAR2, CNOT9, ENO2, KIF3A, HUWE1, CTSA, GPR157, FAM204A, ATP6V0A1, FAM32A, KLHDC3, AGO2, RNF38, LMLN, ERO1A, RPL5, DNAJC1, STIM1, RASSF8, SOCS5, LIMS2, CREB1, TBC1D10B, ALKBH5, SLC44A2, TARBP2, DONSON, PDK2, CACNG7, FEZ1, ANKRD27, GFER, CEMIP, UBE2M, OAT, STK35, ICOSLG, GPSM1, ATP6V0D1, POLE3, PDZD8, HCN2, ZDHHC18, ANXA6, CELSR1, BCL2L11, NUP210, HCK, ZNF354A, PIP5K1A, KIFC2, NRP1, ULBP1, MAP2K7, MAPKAP1, SRGAP2B, FGF5, NLRP1, PLXNA1, NATD1, DLG3, EIF3F, EPHA2, CCDC120, SINHCAF, ZFYVE26, CPOX, TRPM4, LMTK3, ZNF585B, MYPN, BCL9L, SEMA6B, TSPYL2, PIK3CB, CXCL12, ENDOV, SLC4A2, NHERF2, NDRG4, CTBP1, TMA7, INTS5, LTBP2, NCLN, TOM1L2, SIPA1L3, VPS9D1, RUSC1, ZNF618, TYMS, MYO18A, TRIB3
